Paper: PMC6902568
Gene lists read by software from the paper's tables and supplementary files (Rummagene). Names were converted to human gene symbols, whatever the organism studied; row order is not kept.

Column: 13293_2019_272_MOESM5_ESM.docx-0-Unnamed_3
Caption: significantly associated with BD or any of its sex-specific symptoms and comorbidities (Additional file **5**)  Additional file 5: Table S1. Top SNPs under “XCI-informed” Approach
Genes (5): ARX, DMD, GPR143, TSPAN7, WWC3
